Paper: PMC7969979
Gene lists read by software from the paper's tables and supplementary files (Rummagene). Names were converted to human gene symbols, whatever the organism studied; row order is not kept.

Column: fneur-12-633119.nxml--Gene
Caption: inborn errors of metabolism that potentially predispose patients to metabolic stroke are outlined in **Table 2**  Common inherited metabolic disorders associated with increased risk of strokePCCA/PCCBGCDHETF-A, ETF-B, ETFDHIVD>60% MMUTCPS1OTCASS1, SLC25A13PMM2ASPACYP27A1CBSGLACTNSGAA
Genes (11): ASPA, CBS, CPS1, CTNS, CYP27A1, GAA, GCDH, GLA, IVD, OTC, PMM2
